Paper: PMC5995456
Gene lists read by software from the paper's tables and supplementary files (Rummagene). Names were converted to human gene symbols, whatever the organism studied; row order is not kept.

Column: mmc4.xlsx-325_outstanding_genes-Table_S3_related_to_Figure_7_ANOVA_results_comparing_CXCR4_and_CXCR4-_hPSC-HPCs_to_somatic_HPCs_325_outstanding_genes
Caption: Table S3. ANOVA Results Comparing CXCR4± hPSC-HPCs with Somatic HPCs, Related to Figure 7
Genes (321): TOP1, ZMPSTE24, ALAS2, CLTC, SPDL1, BUB1, TIMM8A, TRIP12, CCNE1, VPS26A, CASS4, APEX2, HIP1, PRKCA, AURKB, ECT2, JUN, ARL8B, AASDHPPT, PDSS1, SMS, HLA-DPA1, SDF2L1, DLGAP5, ALOX5, HLA-DMA, PREX2, RBPMS, KLF2, TXNL4B, KIF24, ABCD3, SNX4, DNAJC3, SPAG5, OLFM4, CD44, ACTR3, CHI3L1, NPR3, HLF, BTBD1, SLC7A6, TM6SF1, LBR, KIF11, MT1H, S100A9, SWAP70, MTMR6, MTIF2, RGS16, TYMS, NDC1, GALNT1, IQGAP1, MRPL39, CDK1, SLC30A5, DCUN1D1, DCP2, RHAG, MFAP1, ASPM, HLA-DPB1, TAF13, SIGLEC7, PSMD12, PLEKHB2, CDC6, TARP, PIK3C2A, UBL4A, RCOR1, HP, WSB2, CENPF, SAMHD1, CLCN3, CD74, RAB27A, KIF20A, ATAD2, HBE1, MMP9, AURKA, RUNX3, SERPINB9, SMC2, HMGB2, NCAPG, LTBP1, KIF15, TIMELESS, ZWILCH, A2M, NUP107, ICAM2, NPTN, MCMBP, CCNB1, ESF1, LMNB1, TOP2A, TRAPPC8, USP47, NUP58, TRAP1, UBR7, NDC80, RNF111, RETN, KNL1, FOS, PLPPR3, FOXM1, KIF20B, CLEC5A, ASAP2, CCR2, SMC3, SLC9A1, LRRC59, CPD, PIGB, DNAJC9, KPNA3, MRC1, PLPP1, PRTN3, FGL2, TASL, CAT, GMPS, HOMER1, DTL, TUBB1, XRCC2, NAMPT, CCNA2, TASOR2, DEFA4, COPS4, ZNF124, KPNA2, PTPRCAP, SFXN1, SEC24A, CD180, RECQL, SHCBP1, ATAD3A, CEACAM6, NETO2, AREL1, ORC6, CENPE, KIF23, ABCC3, IL7R, HPSE, PROM1, AUNIP, NIP7, OBI1, NUP155, MKI67, KIFBP, TFRC, TPX2, CTNNAL1, SLC7A11, ZNF175, CHUK, TESC, NUP153, FAM117A, HMMR, SP3, FCER1A, PRR11, MNS1, RNASE3, PSPC1, SPCS3, CD37, BMPR1A, SPP1, NIBAN1, PLK1, CMAS, S100A8, SUZ12, CENPI, THBS1, PRC1, GINS4, SERPINB10, TTK, MGAT4A, CD3D, KEL, S100A6, PIK3CB, SLC7A5, CYCS, CENPN, CNIH4, TSR1, IFNGR1, RASGRP3, EHD2, RRN3, SLCO4C1, CSF1R, ENTPD7, CEBPZ, RFC3, EZH2, HCCS, CYBB, DEPDC1, H2BC13, VSIG4, EED, H1-5, SPINK2, SKA1, MS4A6A, OLR1, ORC1, PDS5B, RANBP2, WDR3, PPP2R3C, DNAJA2, SIRPB1, DAAM1, MED13, KATNA1, GTPBP4, GYPE, AGPAT5, FANCI, CD24, TEFM, STIL, SACS, MCM10, SELL, VASH1, SMC4, DBF4, CDC50A, ATP11B, DUSP1, DSC2, CKAP2, INPP5F, CXCL10, UGCG, ATF5, EIF3J, H1-1, RAB31, SLC25A10, GPR183, E2F3, IGSF6, CYP1B1, NDUFS1, NUP133, CCNB2, BIN2, RAD51, TAF2, TNPO1, USP1, DPM1, PPP1R15A, SLCO4A1, TDG, PDE3A, C3, HSPB1, TSLIG3A, XPOT, EFR3A, SEC61B, MMP14, HSPA14, MELK, RAB21, EPX, TMPO, ARHGAP11A, PAK1IP1, CD34, TMEM33, S100B, ADGRG3, SMCHD1, MMD, ITGA2B, CSE1L, SACM1L, FOSB, KIF14, SART3, EIF5B, OSBPL8, SERPINF1, FYB1, SLC38A1, NUSAP1, ALOX5AP, LPXN, SLC30A1, ITGB3, HLA-DRA, IL17RA

Column: mmc4.xlsx-1602_improved_genes-Table_S3_related_to_Figure_7_ANOVA_results_comparing_CXCR4_and_CXCR4-_hPSC-HPCs_to_somatic_HPCs_1602_improved_genes
Caption: Table S3. ANOVA Results Comparing CXCR4± hPSC-HPCs with Somatic HPCs, Related to Figure 7
Genes (1587): DDX18, QSOX1, NUP98, CLIP3, IGF2BP3, BARD1, HLA-DRB4, RAB33A, PNPO, KCMF1, TCEAL2, GOLT1B, GJA4, NPL, MTOR, SIGLEC6, BCCIP, CFAP298, TRIM38, MOCS2, DOK4, BUB1B, TADA2A, CELF2, TMED9, SLC1A4, SNX11, MRTO4, ELMO2, IARS2, RO60, ARPC5, NUP43, WDHD1, MYO1E, ITM2C, BSPRY, XAF1, ALG12, ROCK1, RAB32, CTSW, IVNS1ABP, TMEM41B, DENND2D, CDK8, NKG7, FOSL2, NUCKS1, POLH, TADA3, RNF4, IREB2, ATG4A, KCTD9, ZNF557, HS2ST1, RUNX1T1, NDOR1, APMAP, PPM1G, LCMT2, DHX29, HPS5, ALOX15, DDX21, SHMT1, TPM4, SMIM8, SLC15A3, SCAF11, OSTF1, MTNAP1, API5, STRAP, GFPT1, PDE5A, NCAPD3, RAP1GDS1, C11orf21, CEP15, PTPN13, MLEC, LOC728392, H2BC14, MFSD12, ARHGAP6, GOLGA5, FASN, CBX2, H2AX, ABHD3, CKS2, SPR, PLAAT4, TLN1, HELLS, PSMA5, TNFAIP3, TIMM50, BEND5, ATAD5, SRSF1, CHD7, NECTIN2, MALT1, PPA1, CYB5R4, INTS13, COMT, CST3, NDST1, NLK, TXNL4A, MS4A3, ALDH1A1, M6PR, H2AC25, ZNF394, PPAT, PARP8, SEMA7A, IRF8, MANF, LRIF1, SPC25, ARPC5L, FER, KLC1, PLAA, LAG3, CCDC68, HIVEP3, ATF3, UBE2G1, HSPH1, MIPEP, BUB3, PPP4C, NFIC, HCK, NSL1, ELL, NARS1, CD69, NRP1, RNASE2, STIP1, PRG3, MYCT1, POLR2A, MRPL2, CARHSP1, LIN7C, MN1, ANKFY1, IPO9, NEMF, IL12RB2, TAOK1, ZNF106, TEX10, DNAJC11, CEP76, PAPSS2, GFI1B, CENPM, PRIM2, CLEC10A, CPOX, ALDH3A2, HIPK2, QRSL1, CLDN10, MYC, BAZ1B, RNASE6, GLYR1, SPRY1, SELP, PFKP, SNRPD1, PRKAR2A, OTULINL, SEC24D, SOX4, ADAM10, CLEC7A, MRPL20, ACTR8, ZDHHC7, IL18, SEC11A, RASA3, NLRP1, KNOP1, RBP4, CLCN4, REPS2, PADI2, DHX9, HAX1, GLA, ACSL1, PPP4R3B, CASP8AP2, AARS1, MILR1, RAB1A, ISG15, SLC16A2, TSR2, GCN1, ATG5, BCL2L11, TAF11, NF2, KIF2C, PSMB1, DNAJC6, BAALC, NAA50, FURIN, PRIM1, SCN9A, SLC66A1, GAPVD1, KPNA4, TRAPPC10, KLHL12, TSPAN2, RAB6A, ATP6V1A, HGSNAT, ADGRG1, USP7, PRKAR2B, CDCA3, PLXNA2, SLAMF8, ATP6V0D1, UBA3, GTF2E2, WDR76, GINS1, SLC20A1, SEC16A, EIF3A, TGFBI, GBP2, CD1C, VPS35, AKIP1, PRDM8, MXRA7, SKP2, NDUFB3, AHCTF1, MED4, EEF2KMT, GTF3C5, KNTC1, COX5A, AMOT, CCT5, GHITM, ANXA5, IL33R, ORC3, ZNF83, HBS1L, HBD, PBK, UMPS, ATP6V1D, NLRP2, HIVEP2, GATA1, TARS1, SLC16A1, FPR1, DNAJB14, NDUFA2, PSMD2, FASTKD1, WDR44, PGRMC1, CAP1, PSMA3, SLC24A3, EML4, AGFG1, NOP2, INTS9, CCT8, ANXA6, FANCA, NCLN, ALG8, KDR, PEG3, NSF, MOSPD2, ARHGAP35, RP2, IFIT3, CD86, RFC4, CMTM6, DOT1L, PADI4, ATP6V0A1, HACD3, TNFAIP8, IFITM2, FECH, GAD1, COTL1, MLX, P4HTM, SMAD3, N4BP2L1, P2RY2, KCNJ2, PSME3, POLR3K, HOXA5, CTTN, CLIP4, ATP13A3, YIPF6, KIF5B, TRAPPC2L, MEF2A, EIF4E, ABCE1, HMOX1, ARID3B, ARHGAP25, E2F4, OSBPL11, XPO1, DPPA4, GLO1, MVD, CHCHD2, GCA, STK17A, COX7B, HBZ, OR3A1, TOPBP1, TLE1, UBE4A, RHOQ, POLQ, PARP16, SGTA, LAMP2, DR1, RAD51C, PSMD7, MDK, HIRA, MRC2, WIPI1, TMEM186, CDC45, MYLK, SLC1A6, CDKN3, TEX261, MTMR4, WDR1, HSD17B11, C2CD2L, PPID, POLA1, GYPA, TMX1, ENTPD1, PDE4A, CRYZ, H2AZ1, SORD, EMID1, CPVL, CAPZA1, HOXA6, ADK, PAFAH1B1, BCL2A1, MRM3, P2RY14, MFN2, UBE3C, C2CD2, TMEM97, CDC27, AP1G1, SIRPA, ZNF8, RANBP3, POLR2E, MFGE8, ZW10, ANPEP, IGF2R, SNAPC5, OIP5, SLC44A1, OTUD7B, FAM124B, LRP12, WBP4, INTS6, RABGGTB, PRKCD, C1orf21, FANCG, ORC5, CNOT9, H2AC4, CCL4, CDC20, FAM32A, MRPS12, DTX3, CD84, PRUNE1, PNO1, SNCA, ACSL4, SCN3A, HTR1F, HYI, STAG2, TENT5A, SLC30A9, USP9X, MYO19, ATP1B3, GSPT1, PTGES3, ELL2, PTGS1, TNNT1, SDHD, HMGB3, UPF1, CCNJ, UGGT1, TPR, PIM1, PSMB9, SLC4A5, FUT8, VTI1B, SNRNP25, TOMM70, FBN2, PPP1R8, AZIN1, RBM15, SAMM50, PGAP6, CTR9, PLAGL2, WBP1L, RAB27B, TMEM140, RESF1, YARS2, TRIP11, MAP7, BRAP, TDP1, PROSER1, TNPO3, CD300C, TIMM22, RAP1A, FCGR1A, CHAF1B, MED1, ARL15, EAF2, APOBR, AMZ2, TSPOAP1, CTSC, SQLE, RAD54L, RPA1, GAS7, TDRKH, ST3GAL2, APH1A, H2BC3, LMAN2, PPARD, AXL, CTSG, MAD2L1, VRK1, NUP205, PTPN22, ACOX1, OLFML2B, AQP9, ACLY, ARMC1, CD79B, ZNF143, TRIM21, MGAT2, SEMA6B, TSPAN6, ATP1B1, SERPINI1, PIK3R4, TSPAN9, AP5M1, ADPRM, EIF4A3, EYA3, TIMM13, CALU, PCYT1B, CD47, KLF12, OR2J2, IDH3A, ODC1, AGAP2, SCPEP1, ERN1, TRIM27, TSPAN15, PSMC2, CHEK1, PYGL, AGPS, TGS1, MYO15B, CORO1C, AQR, CD320, MYO1C, GRN, RBBP5, CDCA8, PDE1A, MRPL44, ERGIC2, ZNF132, CALR, PRKACA, PDCD10, MOCS3, UQCR10, PRKG2, TMEM208, POP1, CTNS, GGH, CCL2, CCDC47, AIMP2, SIGMAR1, ARF4, RMDN1, MTSS1, ADGRE3, GTPBP8, JAKMIP2, SLC27A2, PDLIM1, FNBP1, TACSTD2, DHRS3, PDHX, E2F8, EMC7, ACSL3, ELF4, CKAP5, SPARC, H1-10, HSD17B4, DENND3, RBL1, RGS2, SMAD6, USO1, BLM, BCLAF1, TSPYL5, ATP6V1B2, PFDN5, SKAP1, CASP3, CHRDL1, GPR18, SPC24, U2AF2, PARPBP, KHDRBS2, NTAN1, NDUFA6, NEMP1, C1orf116, RUFY1, ATP9A, TYROBP, HPS6, BRCA2, DNAJA1, TGDS, SPINT2, EXOC2, CEP152, GTF2E1, TBK1, DTYMK, C5AR1, RRBP1, ITGAX, PAK2, UBE2K, C1orf174, SH3BP5, REEP5, TCIRG1, TTLL4, GSR, TOMM40, CD200, RFC5, THAP1, FOXN2, KLHL3, NET1, UEVLD, P2RY1, KPNB1, TTI1, ASNSD1, SSR3, LRRC40, AKIRIN1, POLR1B, FLT3, MAP3K5, RLIG1, MYLIP, NDUFAB1, PPBP, SIGLEC5, SEC23IP, EIF2AK2, SMURF2, PLEK, BLTP3B, PANX1, POLG2, FERRY3, NIPA2, PSMB6, FAM168B, SKIL, B4GALT5, GTF2A1, PRKAR1A, FAM20B, PPP2R5E, SPINT1, POP7, TROAP, CRMP1, BMPR2, DLAT, ZNF208, NEIL3, ANKRD28, PTPRK, FEN1, PKM, MON1B, MSH2, NASP, KLF6, PSME3IP1, SERINC2, TOMM34, VPS4B, ABCA5, WDR12, PARM1, ACAP1, PANK3, NR4A1, SMARCA1, PSMB2, MRPS10, VAMP7, CDH2, DCLRE1B, IBTK, CCNA1, ALDOC, APAF1, CSF2RA, NCS1, NFIX, POLR3B, SEH1L, NAA15, MRPL35, MTCH2, MNAT1, MTDH, NDUFAF1, JMJD6, UTRN, ASGR2, ANP32E, RAD23B, IPCEF1, PRKCH, AKTIP, ELOC, ALG5, CRLF2, PRSS2, PLIN2, EXO1, EDEM3, HERPUD1, STOM, ZNF93, MZB1, ERAP2, PDE7B, RHOT1, SIK1, NCAPD2, PLA2G7, ALOX12, PREP, PLK4, ERCC4, KIF4A, SUPT16H, RCHY1, FXYD5, AGO1, SLC15A2, MIS12, RAD54B, ADGRG6, IL10RB, HAUS2, UTP3, CHMP1B, CPAP, SLPI, FASTKD4, IPO7, SIGLEC9, NOLC1, KIF22, PSME4, PDXK, RAPGEF1, WDR41, CEACAM4, SAR1A, LLPH, ASCC3, RAD51AP1, SLBP, POP4, EPHB6, ZNF562, KIAA0232, ZNHIT6, TRAIP, SEC61A1, ITFG1, BRD7, GYPC, CUL2, KIF1C, DHX15, MCM4, CEP55, RNGTT, MAP2K4, FN1, F2RL2, VN1R1, TLR3, USP48, SLC25A23, PPIF, CCP110, FASTKD3, TRAF5, PSMB5, ADORA3, AP3B1, KIN, CIDEB, UPP1, GNG7, SPAST, TRMT1L, CRHBP, FCF1, MRPS35, ZYX, HROB, ATAD2B, NPM3, CLC, MDM2, ACTR2, RBM28, UAP1, PSPH, AHSA1, SURF2, YBX3, PSMC6, SENP5, PGGHG, SLC67A2, KIAA0930, P2RX1, P4HA1, STAM, SEPHS2, CCNL1, GTSE1, KIFC1, PTGS2, APBB1, IPO13, SEMA4C, SLC25A37, BCL2L1, PCOLCE2, BCL11A, HBQ1, SLC38A7, GTF2H3, CD2, UBE2W, RFWD3, TBPL1, ITGB1, TRAK2, HINT1, PKMYT1, KPNA6, ATP6V1C1, DEGS1, KIF18B, EREG, NABP1, GOLGA8A, CDK5, CCDC93, MPZL2, TIPRL, RB1, TMEM126B, EIF2S1, PTPRD, POLR2B, ZFYVE16, TNFRSF10D, PCCB, HEBP2, EPPK1, SLC25A15, SEC62, NIF3L1, KLHL18, MEIS2, PLOD1, CYC1, IGFBP5, UBA6, IFNAR1, BEX1, TNFSF4, RECQL4, TARDBP, TREML2, BLVRA, URB2, MYOF, GLG1, HLA-DMB, PTCD2, DESI2, BTK, ILK, SERPINE2, ME3, NAA38, IL6ST, APOO, MKNK1, KIAA0513, DPYD, RGS10, UCHL3, CACNB2, TIMP3, IDH1, RPA2, HSPA13, HAUS6, GOLGA4, ST14, PRMT3, PNRC1, UTP14A, NAA35, TLR4, RTCA, GOLPH3L, ZBTB6, ANKRD27, ASB7, UBQLN4, MYO6, PSMD1, NCAPH, KIF18A, MCM3, PAICS, SLC29A1, SEC23B, PIK3IP1, NCBP1, COX8A, NOL11, PPM1H, BIRC3, KIF2A, ABR, SMAD2, ABCC4, NRGN, ELAVL1, DDX19A, ZNF253, SEC63, NOP16, CCNF, ODR4, TM4SF1, H2BC9, GGCT, MAP4K4, HMGB1, ARAP3, SSTR2, PPP4R2, NEK3, HAUS3, NEO1, YARS1, HPSE2, RPAP3, MINDY2, GRPEL1, HEATR1, PSAT1, DSCC1, BORA, REEP4, TJP2, ZNF154, LYZ, GNA15, CRIM1, ORC2, FNDC3B, UTP11, NUDT21, ARPC1A, RBBP8, CDC23, FBXO22, PSMC4, ICAM3, NCF2, LIAS, SMC1A, KRR1, CENPQ, TAX1BP1, BRCA1, PSMC3IP, RPN1, CD52, H2BC5, PPP6R3, HYOU1, SQSTM1, PGP, CHMP2B, SMG8, CSTF3, PTRH2, CTSD, ABCC5, DSN1, PGS1, PRSS21, GPR65, LSM1, VAMP5, SPTLC3, FAT1, SLC1A5, MIS18A, HIGD1A, PRKACB, PAPPA, DEPTOR, CAND1, SLC9A7, TGM5, TOR1AIP2, BAX, MPHOSPH10, ACTR6, MNDA, ALAS1, ZC3H4, HRC, USPL1, GSTM5, ERI2, AASS, PARL, ALDH1B1, TP53BP2, EXOSC7, SORT1, STAT1, HMGCR, ORMDL2, PIGK, S100A12, TK1, LPIN1, COPS2, GLMN, RUNX2, CUL1, RANBP9, AFDN, FOCAD, C6orf47, ANK1, GP1BA, CLEC2B, CAB39, NOP14, PTPN11, YTHDF1, RASAL1, VPS33A, DHX8, GART, WASHC5, GPR85, DNAJB9, TRPM2, XYLT2, TNFSF8, AP3D1, TOP3A, NR1H3, MRPS14, CINP, FFAR2, TOM1L1, SF3B4, TCTN2, SUCLA2, S1PR4, VBP1, CEP72, FIRRM, PFKFB3, GALC, DOCK4, GPR21, EXOC5, HLA-DQB1, AIFM1, HJURP, PRMT7, ANTKMT, GDE1, SMC6, RGS9, TST, UNC50, COPB2, SLC38A12, DARS2, POLA2, COIL, DDX52, NUP88, MXD1, SCAF4, MNMIP1, ZNF492, AFG3L2, PDIA4, RRM1, NRIP1, SBNO1, IER3IP1, DIAPH1, FCN1, STX6, ABCB1, NRBF2, CHST11, TM9SF3, EIF4G1, PCNA, SMARCA5, ATP5PB, PTPN12, MRPL46, SAXO6, CTSZ, SPRING1, FCER1G, TRIP13, ATF1, ASF1B, WDR62, AP2S1, HLA-C, CYTL1, SMYD2, ADAM9, DPYSL3, TRPC6, OSTM1, ARHGAP10, TMEM161A, JCHAIN, KLHL2, SDK2, PSTPIP2, TM9SF2, WARS1, H3C7, TBL3, NSDHL, SNX6, ABRAXAS2, DCBLD2, GCLM, APOC1, DEK, SRGN, RASAL2, PTGER4, PSMD5, NXF3, PRKDC, IL9R, PMP22, HSP90B1, AGTPBP1, TPD52L1, BECN1, PLD3, LARS2, ABCB8, CRIP1, PUS7, EFNB1, BACH2, PATJ, HK3, ZNF544, HSPA4L, PLCB1, AREG, TSC22D3, RRP9, GSTO1, FPR2, RMI1, COPA, GDPD3, GALNT11, UNC5B, LRP5, EXOSC9, WDFY3, HLA-G, PAXIP1, USP12, THOP1, NOL7, PSMG1, GUCY1A1, QPRT, LAMC1, MRM2, POLE2, CD163, MINPP1, LMBRD1, STX12, RINT1, FANCE, CNDP2, B4GALT6, AVL9, SLCO2B1, SUV39H1, GRSF1, TMED5, DNA2, VCL, ZNF532, ZNF215, SDHB, ANKRD11, NFKBIA, GALNT10, TIPIN, GPN3, MAN2A1, NEK4, DPEP2, ICMT, HEATR3, TAF15, POLR3G, PRDX3, HSPA5, HEXIM1, PIK3R5, CDC42BPB, XPO4, PHKB, SUCLG2, TFPI, ACAA2, RRS1, COMMD8, XPNPEP1, HSPA4, ACP3, PPP5C, TRH, MKKS, SLC5A6, LGMN, LRRC32, TENT4A, PLEKHA6, MMP2, ESPL1, PPIB, CUBN, XRCC4, ME2, MTO1, STAB1, BZW1, ANXA3, PRR14L, DPY19L1, BMP2K, CYRIB, SQOR, CXCR5, MAP4K1, FAH, TNNI3, TARBP1, USP20, TIMM10, SIGIRR, TMEM204, CTBS, FHOD1, SYNCRIP, PTBP1, ITGAV, DLD, ARL6IP1, MYO1F, SLC25A44, CYB5B, NUP37, CENPO, ACOT8, TMEM50B, CLPTM1, NPC1, RER1, CD101, HDC, GSTT1, PLAUR, INCENP, RPL11, SLC25A17, HNRNPU, ZNF248, WDR37, APEH, DERL2, HPR, TFB2M, MED8, ZNF473, SYK, PBXIP1, C10orf88, PSMD14, RRM2, IGFBP6, SSBP2, FKBP10, SLCO3A1, DOK1, UBL5, SEPTIN6, DDB2, PLCB3, LARP4, CD99, NDUFB7, UCHL5, PEX3, CEACAM8, GJA1, IL13RA1, SLC11A1, BAZ1A, LYVE1, NAE1, TOX, ABO, SRP54, REC8, MYNN, NCAPG2, TMF1, DNMT1, POMP, CDC7, CA5B, IDE, UBE2D1, CLSPN, NOCT, MLLT3, E2F2, PPP4R1, MFAP2, IL1RAP, THBS3, MTX2, TMEM184C, ATP6AP2, GINS2, VAPA, KRAS, RELB, CTPS1, GP5, GTPBP10, NUDT11, NUP85, SLC16A10, BIRC5, ITGAM, CASP4, PRPF40A, FUCA1, CIITA, FBXO5, TRIAP1, LAT, TAF5, RNF220, DONSON, LRPAP1, DIAPH3, NRIP3, PSMD11, GGA2, KLHL36, HLA-A, COPB1, NEK2, PUM3, FNBP1L, NCKAP1, RFC2, ROCK2, MMP13, APOLD1, CLPB, MICU2, UBE2C, CLK1, MPO, CDC5L, CDK6, CDC25A, SPTSSA, P2RX4, PLA2G15, SLC22A4, C6orf120, GUF1, SLC31A1, CDK5RAP1, MAPRE1, PDE12, SERPINH1, ACSM3, SEPHS1, CEP43, DCLRE1A, DCPS, USP14, MSRB1, GLRX2, SFMBT1, GGNBP2, LAMTOR3, AAGAB, EDA2R, WDR18, TGFBR2, SLC37A1, BIN1, IL6R, OGFRL1, ALKBH1, SNX27, TGFB1, SUV39H2, FRAS1, CLUH, ATP5MF, LRPPRC, JPT1, CCR1, PIGN, SNX29, LARP4B, SHC1, GEMIN2, RAD1, MRS2, HLA-E, TUSC2, ADA2, TSPYL2, SORL1, MAPK6, RCBTB2, TAF9B, CCT4, STARD7, IRAK1, ITGA9, MAK16, FLNA, MYDGF, TIMM44, ABCF2, POLD1, CHAF1A, CHKA, NCOA3, ADAM28, DPP3, LGALSL, ERAL1, CD226, UBE3A, B4GALT2, GMNN, KCTD12, MLLT11, RAB23, FAM162A, CWF19L1, AKT3, CDC42SE1, SLC25A32, MCM6, POLR2I, OAS3, FTSJ3, RAB14, MST1, CALCRL, MYBL2, CTSB, BICD2, COLGALT1, SEL1L, JTB, CYRIA, METTL4, DAPK1, MTHFD1, CSK, PACSIN2, ISG20L2, TREM2, SLC36A1, CAMK1, CHST15, CMC2, ATP2A2, ERCC6L, RIPOR2, ELMO1, HSDL2, LSM14A, ZNF304, SLC33A1, PWP2, NSMF, MTREX, UFM1, AHNAK, COPE, CCNE2, PSMA2, ERG, HK2, ZBTB20, CLIC2, ECE1, NAGA, CLEC1B, HK1, TPMT, SLC43A3, RBPJ, LYST, ZWINT, PFDN2, ERP44, CRELD2, CAVIN2, SSH1, CIAPIN1, GEMIN4, ADAMDEC1, TWF2, FUT4, SLC26A6, PALB2, SUCO, EMCN, RPUSD2

Column: mmc3.xlsx-Sheet_1-Table_S2_ANOVA_results_of_666_consistently_and_differentially_regulated_genes_between_4_sources_of_hPSC-HPCs_versus_somatic_HPCs
Caption: (MPB, BM, CB, and FB), which identified 666 consistently differentially expressed genes (Figure 3D, **Table S2**)  Table S2. ANOVA Results of 666 Consistently and Differentially Regulated Genes between Four Sources of hPSC-HPCs versus Somatic HPCs, Related to Figure 3
Genes (657): PPIF, COCH, TIMM50, LYPLA1, SMYD3, WBP1L, SGK1, RAB31, KIF14, HLA-DQB1, NLK, OPHN1, AKAP12, COTL1, MRPL17, HLA-DPA1, PSMB5, CARS1, GPX1, CSF1R, RPP40, TDP2, PHACTR4, SCP2, ZNF160, PMM2, CCNA2, GLA, UQCRC1, MRPS22, RAB38, MFSD1, EPRS1, GOT1, GPN3, TMCO1, CETN3, TRAP1, GET1, TTK, PRC1, TSG101, ARPC1B, GLT8D1, ADPRM, CLUH, SKP2, ADIPOR2, FANCG, NARS1, KIF2C, NDUFS2, GHITM, ECT2, HLA-C, E2F6, EREG, FAM193B, ELF4, NUP107, TPX2, FBN1, DUSP6, RPAIN, LPIN1, MALT1, IARS1, GRPEL1, GOT2, FH, MELK, KIF20A, TRIP13, SRP54, CDC20, GYG1, SAP130, DNAJC8, ASCC3, SPRY2, PPP1CC, HLA-B, POLR3B, ARID3A, GEMIN4, ERGIC2, VAV1, GNA15, PDHB, FOXM1, RASGRP3, SSBP2, HLA-DMA, WASF3, HOXA5, PDCD10, LARP4, PSMD14, HLA-DPB1, COX7B, FDXR, NHERF1, MCM2, OIP5, TSPYL2, AIFM1, SNRNP25, NUP155, ATP6V1E1, ZCCHC10, TSN, OSTM1, HEPH, URB2, CCNG1, CYP1A1, RAP2C, NAT1, NIBAN1, TESC, TMEM9B, ZFYVE16, MCMBP, TRIAP1, IARS2, NUP85, RABL6, SHCBP1, CBR4, KEAP1, WT1, RPL11, VPS37C, DEPDC1, TLCD3A, NCAPG, REEP5, PLAAT4, MLH1, SHQ1, GYG2, GALE, CEP55, KIF5B, SLC17A9, SUV39H1, FCER1A, MYO5C, SLC26A2, LY75, CYTH4, SEPTIN6, CUTC, PDHX, TXNDC9, AURKB, TIMM22, PLAC8, NAE1, PUS7, SMG8, SLC24A3, CRYGD, HNRNPF, QPRT, ROBO1, MAP4K1, TAF2, MTG1, RSRC1, CDCA4, PSMA4, GALC, ANGPT1, GLO1, POLD1, FNDC3B, PAAF1, KIF18B, RIOK2, LONP1, DDX10, DNAJA2, BTG3, GMNN, SH3BP4, POLA1, GALNT7, HPRT1, NPTN, USO1, GINS2, RBM47, SHMT2, AHSA1, PCCB, HSPA4, PPM1H, NRBF2, ACSL3, FKBP1B, OSTF1, HLA-A, CCL2, UTP3, NEFH, HLA-DRA, SPCS3, PWP1, RRP15, NUDT15, PLXNC1, MRPL46, CSTF2, CHD7, SUCLA2, PCK2, CCT5, NTAQ1, NUDT9, TMEM126B, CSE1L, TARBP1, CENPE, GSTM2, TMEM33, RAD51AP1, CTCF, ZMPSTE24, MTHFD2, FBXO5, GTF2E2, ACTR8, UBE2G1, RMI1, MIS18A, ADO, GPD1L, POGLUT2, SLC7A11, RECQL4, COQ3, ME3, QTRT2, CAPRIN2, PARN, ETFA, BSPRY, CASP8AP2, HEXB, POLE2, RPS27, BRCA1, DDX46, NAGA, CDK1, SPC25, ESPL1, TRAF5, ACOT9, FRAT2, PRKCZ, DLAT, MLLT3, BLM, MRTFB, TMEM41B, HMGB3, CD24, LRPPRC, INTS13, CKAP4, MTIF2, RNF130, KIF15, FANCI, RPAP3, M6PR, SLC7A5, PREP, CD99, PHACTR2, NACA, CRHBP, TCTN3, PKD2, CDC6, EPHB6, MRPS35, SMAD2, FAM171A1, REC8, KIF4A, KIF11, MRPS7, CKAP5, GTF2E1, PTBP2, RIPOR2, NIF3L1, ARL1, MTCH2, CYP1B1, MIS12, PSME3, RPL26L1, ETFDH, IPCEF1, IRF1, HMMR, NCAPG2, GRAMD1B, SLC30A1, PYGL, TACO1, DPYD, LTN1, ANKRD46, ERAP2, HMGN4, ARPC5, PDIA6, GINS3, YIPF6, BUB1B, SMS, SLC5A3, EVL, LOC728392, CLK3, VRK1, WDR3, ADA2, DNAJA3, LMNB1, PTPRK, CDK8, EIF2B5, DLGAP5, ANTKMT, BARD1, MLEC, TMEM97, GBP2, MRFAP1L1, TOX, NCAPH, CRNKL1, CLIC4, ATP6V1D, TYROBP, NAXD, LYRM2, ABRAXAS2, KRT18, BRIX1, NTAN1, CYFIP2, CLEC2B, ASPM, PSMC3IP, TEX30, INPP5F, VASH1, HCK, HPS5, ANKRD11, ARL6IP5, SPAG5, TWF2, MYLK, SMC3, EMC7, IL12RB2, HDAC7, GSR, GTF2IRD1, PROM1, FAR2, NIP7, UBR7, HSD17B12, PBXIP1, MAGEA6, SSH1, CENPQ, EIF3J, E2F8, CDC45, NUP42, NPEPPS, ANXA6, UBE2V2, ZWINT, ICMT, DNMT3B, NAA35, ECHDC1, EIF2S2, MRS2, MEIS2, ODC1, AFG2B, NDC80, ACTL6A, HLA-F, EMC8, ENC1, AFG3L2, NCBP2, BCL11A, ASF1A, TMED9, SLC39A4, NEK2, MCCC2, SRGN, COL2A1, MNAT1, NDUFB4, MRM2, GTF2H1, DFFB, PPP1R8, NCOA4, AKR1C3, SCD5, ABLIM1, CTPS1, DNAJC15, CD93, SCPEP1, DPYSL2, XPO1, COIL, ZNF394, WDHD1, PIGN, CD74, CSTF3, HLA-G, METTL18, NQO1, TRAPPC8, CYC1, TGFBI, PSMD1, CLK1, GFI1, C3AR1, LIMA1, ELMO1, SLC38A1, USP1, PPAT, MNMIP1, ZNF106, HELLS, KPNA3, TNFRSF1A, AARS1, MKKS, RFC4, SLC39A14, PIGK, ILKAP, CTSC, TSPYL5, CPSF4, PAK1IP1, TRIP4, CD59, GNPDA1, MAD2L1, FRAT1, S100A6, DERA, IP6K2, PPCDC, RABIF, CHEK1, IGFBP2, MYO15B, TOR1A, SOCS2, CTR9, PDSS2, GRB2, TIPIN, IFRD2, CHRDL1, KLHL24, DSCC1, SMC2, PRIM1, NDC1, FASTKD1, PLK4, TTLL12, SLC16A1, SELL, SIAH2, CCND3, SEC23IP, PAPSS1, MFAP1, RAB33A, DUSP5, B2M, CXCR4, EIF4G1, GOLGA5, CENPF, ZNF143, KIF23, RAD51, NDUFAF1, LSM1, CTNNAL1, RNH1, ZW10, ENOPH1, RGL1, PROS1, CDK5RAP1, MAFB, HLA-DMB, MZB1, MAP2K4, MGST2, ABHD10, AUNIP, MRPL15, PDZD8, CAP1, MAK16, FAM117A, HSD17B4, NUSAP1, STMN1, SPTSSA, SEPHS1, RBL1, ATP6V1B2, CCNB1, KAT6A, INPP1, EXOC2, BLCAP, GLG1, HILPDA, SORL1, PWP2, ZNF267, PSMB9, MEF2C, EIF2B2, EXTL2, MRTO4, CCT7, ABCC4, AURKA, GALNT11, TOP2A, MPHOSPH10, ATP6V1H, ALG3, TSPYL1, CDC25A, ACP3, PSMD10, TOP1, IL13RA1, PDXK, ATG5, PCTP, MAT2B, DCLRE1A, ALG8, STIL, MKI67, SEC13, GLRX2, HACD3, TAF5, ZNF43, POLR2H, RBM28, NOLC1, GOLPH3L, ADM, ELP4, PUDP, CHCHD7, STK39, PITPNA, ASNSD1, MED1, PTGES2, MPHOSPH6, GLRX5, ABCB1, MMUT, CAAP1, HIF1A, CHEK2, CEP76, ZWILCH, STARD7, GALNT1, PCNA, RPA2, MCM6, LIG1, TUFM, HOXA10, TRIB3, FLT3, HCCS, WDR46, USP10, MFAP3, GINS1, ACAT1, SLC9A6, BNIP3, NETO2, SEPHS2, BORA, HIGD1A, SYNGR1, SUPT16H, DDX1, RHOG, RECQL, ANXA3, EIF2S1, SNX4, CPT2, FADD, SPDL1, PAXIP1, ACTR2, DNA2, LACTB2, TNFRSF1B, THAP1, SPATS2, RFC5, DTL, FYB1, WDR7, MCM10, ZNF148, PAN2, ALG6, RRM2
